Paper: PMC11969448
Source: Rummagene, which extracts columns of genes from supplementary tables. Genes are given as human symbols even where the study used another organism, and not in the table's order.

Column: main.nxml-Table_1-Target_genes
Genes (34): SOX9, CDK3, TP73, PTEN, E2F7, HMGB3, HOXC9, CDKN1B, CCNE1, BRCA1, ESR1, ADAM22, ESRRA, SOCS6, MTDH, ZBTB10, LY6K, HK2, CYP19A1, UCP2, CDK2, HMGA1, ALCAM, ERBB2, BCL2, EREG, PSAT1, CCND1, PHGDH, KLF4, WBP2, HDAC4, CLTC, MYB

Column: mmc1.pdf-0-ADAM22; mmc2.pdf-75-ADAM22
Genes (34): HK2, ELAVL1, KLF4, HOXB3, HDAC9, EGFR, CUL4B, CDK3, AKT1, BRCA1, ESR1, FXYD3, CDK2, CDK4, CLTC, BCL2, E2F7, ERBB2, FOXP1, HMGB3, CREB1, CDKN1A, CYP19A1, DGCR8, CCND1, EREG, CDKN1B, CTNNB1, ALCAM, HMGA1, ESRRA, BMP7, CCNE1, GEMIN4

Column: mmc1.pdf-1-LY6K; mmc2.pdf-76-LY6K
Genes (21): PPP1R1B, NCOA1, MYC, TGFB1, MTDH, NR5A2, TP73, RAF1, TIMP3, PTPN11, ZEB1, PHGDH, XPO5, PTEN, SOCS6, MTOR, PSAT1, WBP2, SOX9, UCP2, ZBTB10

Column: mmc2.pdf-1-Target_genes
Genes (13): TP73, BRCA1, LY6K, PSAT1, ALCAM, ADAM22, MYB, HK2, CLTC, HOXC9, HMGB3, PHGDH, CYP19A1
